Paper: PMC8354102
Source: Rummagene, which extracts columns of genes from supplementary tables. Genes are given as human symbols even where the study used another organism, and not in the table's order.

Column: mmc4.xlsx-1_Raw_data_RNAPII_MassSpec-Gene_names; mmc4.xlsx-2_POLR2C_normalised_data-Gene_names; mmc4.xlsx-3_Data_LogFC_Auxin_vs_Control-ID
Caption: association with RNAPII for 16 RNAPII-interacting proteins (log2 FC < −0.5, p < 0.05; **Table S3**)  Table S3. RNAPII-associated proteins detected by mass spectrometry in SPT6-depleted and control U2OS cells, related to Figure 7U2OSSPT6-AID-C1 cells expressing HA-RPB3 were incubated in presence or absence of auxin (4 h). Chromatin fraction of lysate was subjected to HA-immunoprecipitation, and co-precipitating proteins were identified by label-free quantitative mass spectrometry. For all identified proteins, enrichment (logFC.limma) was calculated by comparing the signal to a control immunoprecipitation from cells not expressing HA-RPB3 (untagged) (Sheet 1, Table S3). RNAPII interactome is denoted with green and bold. To compare interactions between control and auxin, values were normalized to the bait, HA-RPB3 (Sheet 2, Table S3). Proteins that significantly lost their interaction upon SPT6 depletion are denoted in orange and bold (Sheet 3, Table S3)
Genes (1385): AATF ABCF1 ABLIM1 ACIN1 ACOT9 ACTB ACTL6A ACTN1 ACTN4 ACTR1A ACTR5 ADAR ADNP AFDN AFF4 AHCTF1 AHNAK AKAP17A AKAP8 ALDH18A1 ALKBH5 ALYREF ANXA1 AP2A1 AP2B1 AP2M1 AP3B1 AP3D1 AP3M1 APEX1 API5 APOBEC3B APOBEC3C AQR ARGLU1 ARID1A ARID1B ARID5B ARL6IP4 ARMC5 ASF1A ASH2L ASPH ATAD3A ATF1 ATF2 ATF3 ATP5F1A AURKB BAG1 BAG2 BAIAP2 BAIAP2L1 BANF1 BATF3 BAZ1A BAZ1B BCAS2 BCLAF1 BIRC5 BLM BMS1 BNC2 BOP1 BPTF BRD2 BRD4 BRD7 BRD8 BRD9 BRIX1 BTF3 BUB3 BUD13 BUD23 BUD31 BYSL C11orf98 C12orf43 C18orf21 C19orf53 C1QBP C1orf174 C1orf35 C8orf33 CABIN1 CACTIN CAD CALR CAPRIN1 CAPZA1 CAPZB CAV1 CAVIN1 CAVIN2 CBX1 CBX3 CBX4 CBX5 CBX6 CBX8 CCAR1 CCAR2 CCDC12 CCDC124 CCDC137 CCDC59 CCDC86 CCDC9B CCN1 CCN2 CCNB1 CCNT1 CCT2 CCT3 CCT4 CCT5 CCT6A CCT7 CCT8 CD59 CDC16 CDC27 CDC40 CDC42 CDC5L CDC73 CDCA8 CDH2 CDK12 CDK9 CDKN2AIP CEBPZ CELF1 CENPC CENPF CENPV CENPVL3 CEP290 CETN2 CFAP20 CFL1 CGGBP1 CHAF1A CHAF1B CHAMP1 CHCHD3 CHD1 CHD1L CHD3 CHD4 CHD7 CHERP CHLSN CHTOP CIRSR CKAP4 CKAP5 CLASRP CLK1 CLTA CLTC CMAS CMSS1 CMTM1 CMTR1 CNP COA5 COL5A3 COL8A1 CORO1C CPSF1 CPSF2 CPSF3 CPSF4 CPSF6 CPSF7 CREB1 CREB5 CRNKL1 CSDE1 CSNK2A2 CSTF1 CSTF2 CSTF3 CT45A10 CTBP2 CTCF CTDP1 CTNNA1 CTNNB1 CTNNBL1 CTNND1 CTR9 CUL1 CWC15 CWC22 CWC25 CXXC1 CYFIP1 DAP3 DAXX DAZAP1 DBN1 DCAF13 DDB1 DDX1 DDX10 DDX17 DDX18 DDX21 DDX23 DDX24 DDX27 DDX28 DDX31 DDX39B DDX41 DDX42 DDX46 DDX47 DDX5 DDX50 DDX52 DDX54 DDX55 DDX56 DDX6 DECR1 DEK DGCR8 DHX15 DHX16 DHX30 DHX36 DHX37 DHX38 DHX8 DHX9 DIDO1 DIMT1 DKC1 DLG1 DLG5 DMAP1 DNAJA1 DNAJA3 DNAJB11 DNAJC10 DNAJC8 DNAJC9 DNMT1 DNTTIP1 DNTTIP2 DOT1L DPF2 DPY30 DST DTX3L DUSP11 DYNC1H1 DYNLL1 E4F1 EBF3 EBNA1BP2 ECI2 ECT2 EEF1A2 EEF1B2 EEF1G EEF2 EFTUD2 EGR1 EIF2A EIF2AK2 EIF2B1 EIF2B2 EIF2B3 EIF2B4 EIF2D EIF2S1 EIF2S2 EIF3A EIF3B EIF3D EIF3E EIF3F EIF3G EIF3H EIF3J EIF3L EIF3M EIF4A1 EIF4A3 EIF4B EIF4E EIF4G1 EIF5B EIF6 ELAVL1 ELOA ELOB ELOC ELOF1 EMD EMG1 ENY2 EP400 EPB41 EPB41L1 EPB41L2 EPB41L3 EPB41L5 ERBIN ERCC3 ERH ERI1 ERLIN1 ESF1 ESRRA ESYT1 EWSR1 EXOSC10 EXOSC2 EXOSC3 EXOSC4 EXOSC7 EXOSC9 EZHIP FAM111A FAM111B FAM120A FAM133B FAM32A FARP1 FARP2 FARSA FARSB FAU FBF1 FBL FBXL6 FCF1 FEN1 FHL2 FIP1L1 FIZ1 FLNA FLNB FLNC FLOT1 FLYWCH1 FNBP4 FOS FOSL1 FOSL2 FOXK1 FRG1 FRMD5 FSAF1 FTH1 FTL FTSJ3 FUBP3 FUS FXR1 FXR2 FYTTD1 G3BP1 GAPDH GAR1 GATAD1 GATAD2B GLYR1 GNAI3 GNB2 GNG12 GNL2 GNL3 GOLGA2 GPATCH1 GPATCH4 GPATCH8 GPC1 GPKOW GPN1 GPN3 GRN GRSF1 GRWD1 GTF2B GTF2E1 GTF2E2 GTF2F1 GTF2F2 GTF2H1 GTF2H3 GTF2H4 GTF2I GTF3C2 GTF3C3 GTF3C4 GTF3C5 GTPBP10 GTPBP4 GUF1 H1-0 H1-1 H1-10 H1-2 H2AC21 H2AX H2BC11 H4C1 HADHA HADHB HBS1L HCFC1 HDAC1 HDAC2 HDGF HDGFL2 HDGFL3 HEATR1 HEXIM1 HIP1 HIRA HMG20A HMGA1 HMGA2 HMGN1 HMGN2 HMGN3 HMGN4 HMGXB4 HNRNPA0 HNRNPA2B1 HNRNPA3 HNRNPAB HNRNPC HNRNPD HNRNPDL HNRNPF HNRNPH1 HNRNPH2 HNRNPH3 HNRNPK HNRNPL HNRNPLL HNRNPM HNRNPR HNRNPU HNRNPUL1 HOXB9 HOXD8 HP1BP3 HPSE HSD17B10 HSD17B4 HSDL2 HSP90AB1 HSPA5 HSPA8 HSPA9 HSPB1 HSPD1 HTATSF1 IFI16 IK ILF2 ILF3 IMMT IMP3 IMP4 IMPDH2 INCENP ING2 INIP INO80C INTS1 INTS10 INTS11 INTS12 INTS13 INTS14 INTS15 INTS2 INTS3 INTS4 INTS5 INTS6 INTS6L INTS7 INTS8 INTS9 IQGAP1 ISG20L2 ISY1 IWS1 JDP2 JUN JUNB JUND KANSL1 KAT6B KDM1A KDM2A KDM4D KHDRBS1 KHDRBS3 KHSRP KIF22 KIF2A KIF4A KIFC1 KIN KLF10 KLF12 KLF13 KLF14 KLF16 KLF2 KLF5 KLHDC4 KMT2A KNOP1 KPNA2 KPNA3 KPNB1 KRI1 KRR1 KRT18 KRT2 KTN1 LACTB LARP1 LARP4 LARP7 LBR LEO1 LGALS1 LGALS7 LIMA1 LLPH LMNA LMNB1 LMNB2 LMO7 LRPPRC LRRC47 LRRC59 LRWD1 LSG1 LSM14B LTV1 LUC7L LUC7L2 LUC7L3 LUZP1 LYAR MACF1 MACROH2A1 MACROH2A2 MAFF MAFG MAFK MAGEA11 MAGEA4 MAGEB2 MAGED2 MAGOHB MAP1A MAP1B MAP4 MAP7D1 MARK2 MATN2 MATR3 MAZ MBD1 MBD2 MBD3 MBD4 MCM3 MCM5 MCM7 MDC1 MDK MEAF6 MECP2 MED1 MED10 MED11 MED14 MED15 MED16 MED17 MED18 MED19 MED20 MED21 MED22 MED23 MED24 MED25 MED26 MED27 MED28 MED30 MED31 MED4 MED6 MED7 MED8 MED9 MEN1 MEPCE METAP1 METTL17 METTL8 MFAP1 MGA MICU1 MICU2 MIDEAS MKI67 MLF2 MOGS MORF4L1 MORF4L2 MPG MPHOSPH10 MPHOSPH8 MRGBP MRM1 MRM3 MRPL11 MRPL12 MRPL14 MRPL15 MRPL16 MRPL17 MRPL18 MRPL22 MRPL24 MRPL27 MRPL30 MRPL32 MRPL33 MRPL36 MRPL38 MRPL4 MRPL40 MRPL41 MRPL46 MRPL47 MRPL48 MRPL50 MRPL54 MRPL55 MRPL57 MRPL9 MRPS11 MRPS12 MRPS14 MRPS15 MRPS18B MRPS18C MRPS2 MRPS22 MRPS23 MRPS25 MRPS26 MRPS27 MRPS28 MRPS30 MRPS31 MRPS34 MRPS35 MRPS5 MRPS7 MRPS9 MSN MTA2 MTDH MTHFD2 MTPAP MTREX MTRFR MYBBP1A MYEF2 MYH10 MYH9 MYL6 MYO1B MYO1C NAA40 NABP1 NACA NAP1L1 NAT10 NCBP1 NCBP2 NCOA5 NDUFA9 NEFL NEIL1 NELFA NELFB NELFE NES NEXN NF2 NFIA NFIB NFIC NFYA NGDN NHP2 NHSL3 NIFK NKAP NKAPD1 NKRF NKTR NKX2-5 NMT1 NOA1 NOB1 NOC2L NOC3L NOC4L NOG NOL10 NOL12 NOL7 NOLC1 NONO NOP10 NOP14 NOP16 NOP2 NOP53 NOP56 NOP58 NPM1 NPM3 NR2C2 NRDE2 NRF1 NSA2 NSD1 NSD2 NSD3 NSUN2 NSUN4 NSUN5 NTN1 NUCKS1 NUCLEOLIN NUDT21 NUMA1 NUMB NUP107 NUP133 NUP205 NUP50 NUP62 NUP93 NUP98 NUSAP1 NXF1 OGT OTUD3 P4HB PABPN1 PAF1 PAK1IP1 PARP1 PARP2 PAXBP1 PCBP1 PCF11 PCNP PDCD11 PDCD4 PDIA3 PDIA5 PDIA6 PDRG1 PDS5A PDS5B PELO PELP1 PES1 PFDN6 PGAM5 PHB1 PHB2 PHF2 PHF20L1 PHF3 PHF5A PHF6 PHF8 PHLDB2 PHRF1 PINX1 PLAG1 PLCB3 PLCD3 PLEC PLRG1 PML PNISR PNN PNO1 POGZ POLDIP3 POLR1A POLR1B POLR1C POLR1D POLR1E POLR1F POLR1G POLR2A POLR2B POLR2C POLR2D POLR2E POLR2F POLR2G POLR2H POLR2I POLR2K POLR2L POLRMT POP1 POP4 PPHLN1 PPIB PPIE PPIG PPIH PPIL4 PPP1CA PPP1CB PPP1R10 PPP1R18 PPP1R9B PPP2CA PPP2R1A PPRC1 PQBP1 PRDM10 PRDX1 PRDX2 PRDX3 PRKDC PRKRA PRMT1 PRP4K PRPF19 PRPF3 PRPF31 PRPF38A PRPF38B PRPF4 PRPF40A PRPF6 PRPF8 PRR11 PRR3 PRRC2A PRRC2C PSIP1 PSPC1 PTBP1 PTCD3 PTMS PTN PTRH1 PUF60 PUM3 PWP1 PXDN PYCR1 PYCR2 RAB11FIP5 RACGAP1 RAD21 RAD23B RAD50 RAI14 RALY RAN RANBP2 RANGAP1 RBBP4 RBBP6 RBBP7 RBFA RBIS RBM10 RBM12B RBM14 RBM15 RBM15B RBM17 RBM22 RBM25 RBM26 RBM27 RBM28 RBM34 RBM39 RBM4 RBM42 RBM45 RBM5 RBM6 RBM7 RBM8A RBMX RBMX2 RBMXL1 RCC1 RCC2 RCL1 RECQL RECQL5 REXO1 REXO4 RFC1 RFC2 RFC3 RFC4 RFC5 RIF1 RING1 RIOX1 RIOX2 RNF2 RNGTT RNMT RNPS1 RP9 RPAP1 RPAP2 RPAP3 RPF2 RPL10A RPL11 RPL12 RPL13 RPL14 RPL15 RPL18 RPL18A RPL19 RPL21 RPL22 RPL22L1 RPL23 RPL23A RPL24 RPL26 RPL26L1 RPL27 RPL27A RPL28 RPL29 RPL3 RPL30 RPL31 RPL32 RPL34 RPL35 RPL35A RPL36 RPL36AL RPL37 RPL37A RPL38 RPL3L RPL4 RPL5 RPL6 RPL7 RPL7A RPL7L1 RPL8 RPL9 RPLP1 RPLP2 RPN1 RPP30 RPP38 RPRD1A RPRD1B RPRD2 RPS11 RPS12 RPS13 RPS14 RPS15 RPS15A RPS16 RPS17 RPS18 RPS19 RPS19BP1 RPS2 RPS20 RPS21 RPS23 RPS24 RPS25 RPS27A RPS27L RPS28 RPS29 RPS3 RPS3A RPS4X RPS5 RPS6 RPS7 RPS8 RPS9 RPSA RPUSD3 RPUSD4 RRBP1 RRP1 RRP12 RRP15 RRP1B RRP36 RRP7A RRP8 RRP9 RRS1 RSBN1 RSBN1L RSL1D1 RSRC1 RTCB RTRAF RUNX1 RUVBL1 RUVBL2 S100A10 S100A13 S100A16 S100A8 S100A9 SAFB SAFB2 SAMM50 SAP18 SAP30 SAP30BP SART1 SCAF1 SCAF11 SCAF4 SCAF8 SDAD1 SDF2L1 SEH1L SEPTIN7 SEPTIN9 SERBP1 SERPINH1 SETD2 SF1 SF3A1 SF3A2 SF3A3 SF3B1 SF3B2 SF3B3 SF3B4 SF3B5 SF3B6 SFPQ SFRP1 SFSWAP SGPL1 SIN3A SINHCAF SIRT7 SKP1 SLC25A5 SLIRP SLIT2 SLTM SLU7 SLX9 SMAD3 SMARCA1 SMARCA4 SMARCA5 SMARCB1 SMARCC1 SMARCC2 SMARCD2 SMARCE1 SMC1A SMC2 SMC3 SMC4 SMNDC1 SMU1 SND1 SNIP1 SNRNP200 SNRNP27 SNRNP40 SNRNP70 SNRPA1 SNRPB2 SNRPC SNRPD1 SNRPD2 SNRPD3 SNRPE SNRPF SNU13 SNW1 SNX18 SON SP1 SP110 SP140L SP2 SP3 SP4 SPATS2L SPECC1 SPEN SPIN1 SPTAN1 SPTBN1 SPTY2D1 SQSTM1 SREK1 SREK1IP1 SRFBP1 SRP14 SRP19 SRP68 SRP72 SRP9 SRPK1 SRPRA SRRM1 SRRM2 SRRT SRSF1 SRSF10 SRSF11 SRSF2 SRSF3 SRSF4 SRSF5 SRSF6 SRSF7 SRSF9 SS18L2 SSB SSRP1 STAG2 STAU1 STEEP1 SUB1 SUGP1 SUGP2 SUPT16H SUPT4H1 SUPT5H SUPT6H SUPV3L1 SURF6 SYF2 SYMPK SYNCRIP SYNE2 SYNPO TAF10 TAF15 TAF1B TAF1D TAF2 TAF3 TAF4 TAF5 TAF6 TAF7 TAF8 TAF9 TAOK1 TAOK2 TAOK3 TBC1D10B TCEA1 TCERG1 TCF20 TCOF1 TCP1 TEFM TERF2 TERF2IP TEX10 TFAM TFB1M TFB2M TFCP2 TFIP11 TGFB2 TGM2 THBS1 THOC1 THOC2 THOC3 THOC5 THOC6 THOC7 THRAP3 THYN1 TIGD2 TIMM8A TJP1 TJP2 TLN1 TMA16 TMOD3 TMPO TNC TOE1 TOMM70 TOP1 TOP1MT TOP2A TOP2B TP53BP1 TPM3 TPR TPX2 TRA2A TRA2B TRIM21 TRIM28 TRIP12 TRIR TRMT10C TRMT112 TSLIG3A TSLIG3B TSPYL5 TSR1 TTF1 TTF2 TUBA1A TUBA1B TUBB TUBB4B TUFM TXN TXNDC5 U2AF1 U2AF2 U2SURP UBL5 UBN1 UBTF UHRF1 UPF3A UPF3B URI1 USF2 USP16 USP39 USP42 USP7 UTP11 UTP14A UTP15 UTP18 UTP23 UTP25 UTP3 UTP4 UTRN UXT VAPA VCP VDAC1 VDAC2 VDAC3 VEZF1 VIM VIRMA VRK1 VRK2 WBP11 WDR12 WDR18 WDR3 WDR33 WDR43 WDR46 WDR5 WDR74 WDR75 WDR82 WDR89 WTAP WWP2 XAB2 XPC XRCC1 XRCC5 XRCC6 XRN2 YBX1 YBX2 YBX3 YEATS4 YLPM1 YTHDC1 YTHDF1 YWHAZ ZBED6 ZBTB10 ZBTB7A ZC3H11A ZC3H13 ZC3H14 ZC3H18 ZC3H4 ZCCHC17 ZCCHC8 ZFP1 ZFP64 ZFR ZKSCAN1 ZMAT2 ZMYND8 ZNF134 ZNF146 ZNF148 ZNF207 ZNF22 ZNF24 ZNF280C ZNF281 ZNF316 ZNF319 ZNF326 ZNF346 ZNF384 ZNF444 ZNF467 ZNF512 ZNF524 ZNF532 ZNF579 ZNF581 ZNF593 ZNF638 ZNF646 ZNF652 ZNF691 ZNF740 ZNF771 ZNF787 ZNF800 ZNF830 ZNHIT6 ZRANB2 ZSCAN25 ZSCAN5A
